Paper: PMC10765519
Source: Rummagene, which extracts columns of genes from supplementary tables. Genes are given as human symbols even where the study used another organism, and not in the table's order.

Column: Table7.XLSX-Table_S4-Unnamed_4
Caption: Click here for additional data file
Genes (8): ADAM7, ADGRV1, AKR1B10, DCHS2, DNAH7, ENO1, LRBA, VCAN

Column: Table6.XLSX-Table_S3-Unnamed_7
Caption: Click here for additional data file
Genes (24): ABCB5, ABCC12, ACTRT2, ADAM7, ADGRV1, AKR1B10, ATP8B4, CYP4A22, DCHS2, DNAH7, ENO1, HOXD12, KRT76, LRBA, MRPS18A, OR2D2, OR3A1, OR51A4, OR6S1, PDHA2, PHF20, PM20D1, TTLL10, VCAN

Column: Table8.XLS-HIV_all_gene-Supplementary_Table_8_Gene-specific_SNPs_Frequencies_across_populations
Caption: Click here for additional data file
Genes (381): A4GALT, ABCB1, ABCB5, ABCC12, ABO, ACKR1, ACTRT2, ADAM10, ADAM7, ADGRV1, AGAP2, AGBL5, AKR1B10, AKT1, ALKBH8, ANKRD22, ANKRD30A, ANKRD6, ANKRD9, ANXA1, AOAH, AP2M1, APOBEC3B, APOBEC3G, ARF1, ARGLU1, ARHGAP32, ARHGEF12, ARHGEF19, ARPC1A, ASXL2, ATG12, ATG16L2, ATG7, ATP6V0A1, ATP8B4, BAHD1, BCL9, BICRA, CACNG1, CADM1, CARD16, CAV2, CCDC134, CCL11, CCL17, CCL18, CCL2, CCL4, CCL5, CCNT1, CCR2, CD209, CD4, CHORDC1, CLDND1, CLN3, CLNS1A, CMPK2, CMTM8, COG2, COG3, COG4, CRTC2, CRTC3, CSPP1, CTDP1, CTLA4, CUL5, CX3CR1, CXCL12, CXCL9, CXCR4, CXCR6, CYP4A22, CYP7B1, DAB1, DCAF1, DCHS2, DDOST, DDX10, DDX55, DEFB1, DEPDC5, DHX33, DMXL1, DNAH7, DNAJB1, DNAL1, DOK6, DPM1, DYRK1A, DYSF, EDNRA, EFEMP1, EGF, EGFR, EIF3H, ENO1, EPHA5, EPS8, ERCC3, ERI2, ERP27, ETF1, ETHE1, EVI5L, EXOSC3, EXOSC5, FA2H, FAM76B, FAS, FASLG, FBH1, FBXO21, FBXW11, FCGR2A, FGD6, FHL3, FLII, FNTA, FOXN3, FUT2, GABARAP, GALNT14, GAPVD1, GCK, GLRX3, GNPDA2, GOLPH3, GOSR2, GPC5, GPR156, GRIN2A, GRM5, GRTP1, GZMH, H3-3A, H3C2, HCRTR2, HEATR1, HGS, HIBCH, HIP1R, HLA-A, HLA-B, HLA-C, HLA-DPA1, HLA-DQA1, HLA-DQB1, HLA-G, HMGXB3, HNRNPF, HOXD12, IDH1, IFI44, IFI6, IFIT3, IFNAR1, IFNG, IFNGR1, IGHMBP2, IL10, IL10RA, IL12A, IL12B, IL13, IL2, IL2RA, IL32, IL4, IL4R, IL6, INTS7, IQUB, IRF4, ITPKA, JAK1, KAT2A, KBTBD7, KCNIP3, KCNK9, KDM4D, KEL, KIF3C, KIR3DL1, KLHDC2, KLHL1, KRABD5, KRT76, KTN1, LAPTM5, LARS1, LCP2, LEFTY1, LNX2, LPL, LRBA, LRRC8D, LSM3, LY6D, LYPD4, MAD2L1, MAP4, MBL2, MCM8, MDN1, MED28, MED4, MED6, MED7, MEPE, MGAT1, MICA, MKI67, MKRN2, MMADHC, MND1, MOS, MPHOSPH6, MR1, MRPS18A, MUCL3, NAV2, NBEA, NCOR2, NDUFB7, NEDD9, NF2, NGLY1, NIPSNAP3B, NKG7, NLRP1, NMT1, NOS3, NUP107, NUP133, NUP153, NUP155, NUP160, NUP85, OAS1, OAS2, OASL, OR2D2, OR3A1, OR51A4, OR6S1, OTUD3, PANK1, PC, PDE7A, PDHA2, PDIA6, PHF12, PHF20, PHF3, PIGH, PIGK, PIGY, PIP5K1C, PKD1L2, PLEKHA3, PLOD3, PM20D1, PNRC1, POLR3A, POLR3F, POU1F1, PPIA, PPIB, PPP2R2A, PPP3CC, PRDM14, PRDM7, PRF1, PRKG2, PSME2, PSORS1C1, PURA, RAB1B, RAB28, RAB2A, RAB6A, RAB6B, RAB6C, RABEPK, RANBP1, RANBP2, RAP1B, RAPGEF1, RAPGEF2, RELA, RIMS4, RNF170, RNF212, RNF26, RPTN, RSAD2, RSL1D1, RTN2, RUSC2, SAMD5, SCFD1, SDC1, SEC14L1, SERPINA1, SESTD1, SFT2D1, SLC35F4, SLC46A1, SLCO5A1, SNN, SOX11, SP110, SPAST, SPATS2L, SPCS3, SPTAN1, SPTBN1, SSB, ST3GAL5, STAC2, STARD3NL, STAT1, STT3A, STX5, TAOK1, TFAP4, TFDP2, THAP3, TIAM2, TLR9, TM9SF2, TMED2, TMEFF2, TMEM132C, TMEM163, TMEM181, TMEM182, TMTC1, TNPO3, TNS1, TNXB, TOR2A, TRAPPC1, TRIB1, TRIM5, TRIM55, TRIM58, TRMT5, TTLL10, TUBAL3, UBQLN4, USP18, USP6, VANGL2, VCAN, VPS53, VWC2L, WDR27, WDTC1, WNK1, WNT1, XAF1, XKR4, YTHDC2, ZBED11, ZBTB2, ZDHHC19, ZFP90, ZNF12, ZNF354A, ZNF385D, ZNF436, ZNF512B, ZNF536, ZNF785, ZNF791, ZNF804A, ZNF831
